Paper: PMC8633680
Gene lists read by software from the paper's tables and supplementary files (Rummagene). Names were converted to human gene symbols, whatever the organism studied; row order is not kept.

Column: mmc2.xlsx-Blad1-Unnamed_2
Caption: Appendix 3
Genes (217): ATXN10, AOC1, KCNIP4, SESTD1, SIGLEC15, AKT3, ATF2, KEL, AGR2, CEP85, RASSF2, ARNT, SERPINB5, MAP3K5, TP53, SMAD1, STX6, NRTN, GH2, SSB, MTPN, FUS, C2CD2L, KRT14, INPPL1, SFTPA1, AIF1, ARID4B, NUDT2, CLSTN1, CNPY2, FGR, AGR3, GKN1, ARHGEF12, RASA1, IL1A, CEP43, IL2RB, ANXA5, GSTP1, ACOX1, GSAP, STXBP3, TIA1, MAPT, CRHR1, SCARB1, PLIN1, CHEK2, MMP13, SH2B3, GRK5, CAMKK1, LTO1, TPPP3, PTEN, IL13, TPT1, PRTFDC1, TDRKH, PNPT1, TNNI3, IL20, NTF4, CDC27, IL33, PRKRA, MYO9B, RARRES1, RABEPK, PRKAB1, IL15RA, LYAR, SMARCA2, EPHA10, AMFR, IL11, ISLR2, VASH1, MRPL46, PREB, DNAJB8, IVD, SIRT5, SLIT2, CDHR1, PAK4, VIM, TP53INP1, IL3RA, MAEA, PADI4, IL20RA, GBP4, BIRC2, TBC1D17, TST, ARTN, CEBPB, DCTN6, PQBP1, HNRNPK, IL24, GGA1, AMN, SRPK2, ING1, GHRHR, FKBP7, ILKAP, XRCC4, CEACAM3, ATP6V1F, LSM1, NPPB, VSTM2L, IL22RA1, CCT5, TARBP2, BACH1, PFDN2, EIF5A, NCLN, CALB2, CASP2, TSLP, WAS, STK4, FEN1, FMR1, IDI2, NFATC3, TSPAN1, PRDX3, RGS8, PDP1, CHAC2, TCL1B, CHMP1A, IKZF2, PSRC1, IL5, PTK7, ITGB1BP1, MPHOSPH8, DGKZ, MAGED1, TIGAR, CETN2, FOSB, PRKCQ, IL10RA, FGF2, KIRREL2, GLT8D2, ALDH3A1, RAB6B, WASF1, METAP1, PBLD, ODAM, ICA1, CLSPN, DUOX2, ATP6V1D, GPKOW, IL17F, RANGAP1, IFNL1, NGF, PTN, VTCN1, FKBP1B, TANK, IL2, LPCAT2, IL1B, GDNF, RAB37, RRM2B, LYPD1, VAMP5, STK24, CRX, FES, STX16, MUC13, AKR1C4, HSP90B1, PSMA1, ACTN4, VPS53, JUN, ACTA2, TNFAIP8, CTF1, YTHDF3, TBC1D23, WASF3, COPE, EPHX2, HEBP1, LIF, MFAP3, GFOD2, FXYD5, CERT1, ATP5PO, IL4, CASP10, CEP164, CRIPTO, HK2, MAX, BAMBI, RCOR1

Column: mmc1.xlsx-Assays-Gene_name
Caption: Appendix 1
Genes (1454): DDAH1, NGF, PLA2G4A, MMP10, CPA2, IL1B, PDCD6, HCLS1, PLXNA4, LEPR, CD5, EPHA2, SEMA4C, LYPD3, CRLF1, DRG2, HMOX2, DCTN2, ADGRG2, MSMB, HSPB1, PEAR1, KLK12, TPT1, DUOX2, FCN2, CASP10, SH2B3, RETN, GKN1, IL5RA, CDHR1, CRH, SERPINA12, THOP1, ARNT, HDGF, BST1, MMP7, MSRA, CXCL9, COL1A1, TCL1B, PRSS2, PROC, PTS, SCGN, BCAN, ST6GAL1, TXNDC15, ACP5, CA3, SLIT2, TMSB10, PHOSPHO1, PDGFC, LGALS1, CLSPN, EZR, CC2D1A, NXPH1, FABP6, SFTPA1, SMPDL3A, ENPP7, CORO1A, TBCB, MFAP5, GPKOW, TREM2, APRT, EGFR, KRT5, HLA-DRA, FCRL3, CLTA, SIT1, CA1, IGSF8, TRIM5, AMBP, ANGPT2, IL7R, LILRA5, MZB1, AGR3, GLOD4, SIRPA, PLIN1, SERPINB1, PIK3IP1, CLMP, BTN3A2, RUVBL1, ACOX1, TNC, CCL14, SHMT1, GZMH, LGALS9, RTN4R, KLRB1, PLXNB2, STK11, TMPRSS15, NUDT2, CNTN1, PTPRS, CXCL13, IL1RAP, FLT1, KCNIP4, DPEP1, CLEC11A, REG1B, ODAM, SFTPD, VAT1, DCXR, SEZ6L, DNAJA2, CLSTN1, ATP6AP2, CRIPTO, IVD, MGMT, CDH6, CD300LF, PTPRM, SPINT2, RAB6A, CXCL6, ARHGAP25, ATOX1, LDLR, CCL8, PECAM1, PRTN3, VTA1, JAM2, KLK8, NTRK3, PNLIPRP2, GDF2, GLO1, C2CD2L, NME3, CA6, PARP1, APOH, IGFBP4, EIF4EBP1, GP6, BLMH, PDGFRA, FGF2, TXNDC5, IGFBP3, VWC2, TCN2, STX4, MYO9B, IL6, FOLR1, IFNLR1, IL2RB, ERBIN, CA11, CBLN4, JUN, FHIT, CA13, BCL2L11, ILKAP, ISM1, GGH, HYOU1, PFDN2, DOK2, CXCL3, NID2, LAIR2, SPINK1, PAK4, PRKCQ, SERPINB8, DSG4, CEACAM8, SIRT2, LILRB1, F2R, CTSS, ENG, PSIP1, NPM1, FCRL5, PRDX1, LAMP3, CCT5, TNFRSF11B, DNAJB8, EGLN1, BANK1, GLRX, LYN, DBNL, CLEC5A, BOC, SORCS2, CXCL5, GP2, IL20, TEK, DCTPP1, CCL18, TINAGL1, CCL25, RSPO1, SKAP2, LRRN1, NFATC3, ACAA1, ADAM15, NCR1, LXN, VEGFD, EPHA10, RIGI, KLK14, MVK, IFNG, TNFRSF11A, PPME1, SH2D1A, CDHR5, CHGB, GFRA3, IDS, CANT1, SELP, CNPY4, CALCA, CHIT1, FGF5, VNN2, TRIAP1, OSMR, KRT18, DLL1, LRPAP1, PSMA1, ACAN, FKBP7, TNF, ANXA5, PLPBP, RABEPK, LGALS4, IL5, PDP1, PDGFA, LAP3, PARK7, SLAMF7, LYAR, DPEP2, GH2, EPCAM, HGF, PIK3AP1, ELOA, BIRC2, IL2, CRHR1, CDNF, SEPTIN9, ANGPTL2, GRPEL1, CLEC14A, CLEC4C, TIMP1, SERPINB5, RNASET2, IL18BP, PXN, PLAUR, CES2, PGF, DNER, FCRLB, FABP4, TANK, FABP2, CD34, PTX3, VPS53, PPP1R9B, UBAC1, F7, BRK1, SIRPB1, CPVL, IL10RB, GPR37, ZBTB16, PQBP1, CCL19, FUS, ARG1, CDKN1A, IRAK1, TNFRSF19, PPP1R12A, TDRKH, IL15RA, DBI, LAG3, OMD, IL4R, HGS, CXCL11, CD160, CKAP4, TPSAB1, FCGR2B, CTRB1, ANGPTL3, MEGF10, WNT9A, GALNT3, WAS, DPY30, NBN, TNFSF12, PAG1, GBP2, GPNMB, FKBP4, CD55, TCL1A, SCGB3A2, ACTA2, MAD1L1, P4HB, MFAP3, ARTN, IGFBP2, ADGRE5, FCRL6, CD302, METAP1D, MPI, CCL5, IRAK4, EDIL3, SCAMP3, ADAMTS16, FEN1, SEMA7A, KIR3DL1, SCARF2, TBC1D5, AXL, LPCAT2, KLB, CEBPB, ASGR1, CPM, ADH4, UXS1, GLB1, TFF2, KRT19, BAG3, PTPRF, GSTA1, MAVS, PLAU, CCDC80, IQGAP2, LHB, CCN3, CRISP2, WWP2, HARS1, LBP, STK4, OPTC, REG3A, PCSK9, SAMD9L, IL2RA, CFC1, WFIKKN1, TRAF2, NUDC, HSPA1A, MMP12, SDC4, EDAR, SCGB1A1, AGXT, CD244, PAPPA, ENTPD2, TXLNA, MESD, TNFRSF10C, SMAD1, CNPY2, IL18R1, SPINT1, IFNL1, SORT1, PADI2, LRP1, RELT, CD274, DPP6, MERTK, MMP8, SUSD1, AK1, CARHSP1, IL17A, CA4, NCS1, VCAM1, CD59, CNTNAP2, PRKAB1, RWDD1, NAAA, KIR2DL3, RCOR1, RASSF2, KLK11, ITGAM, FABP9, MPIG6B, CCN5, ANXA3, ADGRG1, CD14, TRIM21, CD79B, NAMPT, TIMD4, GRN, ITGB1, SLITRK2, SPON1, CALB2, FLT4, LAMA4, VASH1, HAO1, SOD2, IDUA, ROBO2, LRRC25, PLA2G7, AGR2, THBS2, EGFL7, PSMD9, ABL1, LYPD8, CERT1, CD1C, RBKS, ATP5PO, CD300E, CES1, PRTG, CD83, IRAG2, HSD11B1, GSAP, ENO2, ITGB7, PRDX6, CD46, NPTX1, EPS8L2, PPP3R1, RBP2, OGFR, ASAH2, CES3, CASP1, MCFD2, LGALS3, SPARCL1, FES, ISLR2, CBLIF, ICAM2, CTRC, CNDP1, RGS8, PDCD5, MAP3K5, LPL, PSME2, TNFSF11, SORD, LHPP, ABHD14B, PGLYRP1, ST3GAL1, PAM, F9, IGF2R, LSM1, LAIR1, WFDC2, ANKRD54, EGF, PI3, SEZ6L2, S100A12, C19orf12, ICAM1, CST5, KDR, NT5E, ADM, IL11, TNNI3, NRP2, ENO1, CCL21, TNFSF10, TNFSF14, CNTN3, ARHGEF12, NELL2, VCAN, PTPN1, EBAG9, MEP1B, IL15, SPOCK1, FGFR2, CDSN, TFRC, AZU1, CD38, EPO, ICOSLG, TACC3, LPO, CHAC2, TGM2, SUSD2, NFASC, VWF, IL12RB1, TFPI2, HS6ST1, CTSL, MIA, CXCL16, GNE, MMP1, ESM1, DPP10, TNFSF13B, ACTN4, CST6, THY1, EIF4B, AKR1C4, FGF21, GAL, PROK1, LY75, CCS, CLEC4D, LY9, AXIN1, S100A11, KLK1, ENAH, BMP4, MSTN, CD33, IGFBP1, AMBN, CD209, NMNAT1, IL24, FABP1, CDKN2D, SNAP23, ATP6V1F, SIAE, FIS1, TFF1, MAX, ANXA11, IL7, CRKL, MAP2K6, CDON, MITD1, SMOC2, PTEN, ANGPTL1, FOSB, HMOX1, OSCAR, INPPL1, NOMO1, KEL, FURIN, AMN, MNDA, GALNT7, KIFBP, CALCOCO1, FMNL1, ARSB, MSLN, TP53, COL6A3, ERBB4, MEGF9, SLAMF6, ADAM22, RTBDN, PRSS27, CD28, PTPN6, DPP4, AOC1, IMPA1, IL17C, ECE1, FETUB, CTSZ, PTPRN2, ANG, CCL3, CASP2, NRCAM, ARHGAP1, HAVCR1, PLIN3, NSFL1C, CD22, NFKBIE, FAM3C, PRCP, SCG3, IL34, SSC4D, SNAP29, TNFRSF12A, FYB1, MMP9, KRT14, XCL1, PDLIM7, RHOC, TNFRSF1B, NPDC1, GGT1, LYPD1, NADK, IFNGR2, FMR1, TPMT, GGT5, VAMP5, NBL1, CLPS, CD69, CETN2, PRL, SETMAR, WASF1, MAP4K5, KLK10, SPINK5, WFIKKN2, PTK7, CHRDL1, GFAP, TIA1, TMPRSS5, QDPR, WASF3, TSLP, IL1A, SFTPA2, NCAM2, ADA2, GRAP2, CA12, SULT2A1, DNAJB1, MET, CPXM1, ITIH3, TIMP3, OGN, HPCAL1, IL1R1, PIGR, TGFB1, ARSA, TNR, MASP1, CDH1, LILRB2, FKBP5, PM20D1, TP53INP1, HYAL1, ITM2A, AKT1S1, L1CAM, ZBTB17, AMY2A, GHRHR, TNFRSF4, RAB6B, HEXIM1, HNRNPK, DSG2, GLT8D2, CCL7, SERPINE1, SERPINA9, GCG, SPINK4, SNX9, COL4A1, REG1A, SCRN1, KLK13, CCN1, PPIB, NELL1, DCBLD2, PSG1, PSMG3, MB, MPO, DECR1, CCL13, ENPP2, IL33R, USO1, CXADR, CTSH, CSF3, TPP1, SMOC1, NEFL, DAPP1, CRHBP, FOXO3, RBP5, COL18A1, PSME1, HAVCR2, CTSF, HSPG2, HK2, PVR, CR2, FUCA1, ALDH1A1, SLAMF1, IKZF2, CIAPIN1, GCNT1, OMG, CD164, PLTP, IL17F, CSF1, CD99, PREB, LBR, CRNN, SRC, PRDX5, NTRK2, CTSO, SF3B4, HAGH, VASN, C1QTNF1, BST2, REN, GZMB, CD4, IL3RA, C2, OLR1, ATF2, THBS4, NPTXR, GNLY, VWA1, EPHX2, NECTIN4, CREG1, BID, CD6, GOPC, CXCL8, SRPK2, CALB1, PRKAR1A, PLA2G1B, RARRES2, PBLD, F3, ANGPT1, DSG3, FCER2, VTCN1, FCRL2, PLA2G15, LTA, ANXA4, MZT1, ITGB5, IL17RA, TNFRSF10A, CEACAM5, RASA1, PTN, ADGRE2, DSC2, TSPAN1, CCL15, CTSB, TARBP2, TFF3, PTH1R, CCL4, NINJ1, CDCP1, FADD, CSTB, PRKRA, CLEC6A, CD276, CNTN4, CLEC4G, NPTN, OXT, NDUFS6, GH1, CD40LG, IDI2, RARRES1, ULBP2, CDC27, TNFRSF10B, KYNU, AIF1, ATXN10, BLVRB, CCL26, GSTP1, LILRB5, TSHB, SPP1, VSIG4, JCHAIN, LAYN, HS3ST3B1, BSG, ADAMTS15, CX3CL1, IL13RA1, MMP3, FLI1, CD99L2, PLA2G10, KIT, CAPG, TBC1D17, LTBR, NCAM1, CD200R1, DDC, MFGE8, PON3, NUB1, VPS37A, NDRG1, ING1, CA2, PAEP, GZMA, EPHB6, TXNRD1, PCDH17, FGF19, IL19, SCP2, TIGAR, IGF1R, SIGLEC10, C1QA, IL33, USP8, AHSP, TACSTD2, GSTA3, FAP, PODXL2, SELPLG, CD63, CCL11, APLP1, TYMP, CLEC10A, ANGPTL7, LILRB4, STC1, S100A16, DARS1, SUMF2, MOG, MYOC, PDGFRB, IL17RB, LTBP2, TNFRSF13C, NT5C3A, SFRP1, DFFA, GDNF, TGFBR2, DDR1, CASP8, RNASE3, AIFM1, TST, RSPO3, CD300LG, CRIM1, FLT3LG, THPO, CEACAM1, SESTD1, CTSD, SULT1A1, INPP1, KLK4, ITGB1BP2, APP, PCOLCE, KLK6, CHL1, SCLY, FOLR2, CCL2, NCAN, CCL28, PPP1R2, OBP2B, SIGLEC6, IL17D, FAS, THBD, EIF4G1, DAB2, CRADD, MILR1, GPC5, CLEC1B, CXCL10, NTF4, ROBO1, C4BPB, SEMA4D, IL36R, SNCG, NFATC1, GUCA2A, VEGFA, GFER, CCL23, CD48, GMPR, TPPP3, ACVRL1, CD207, ARID4B, EFNA4, HTRA2, PLAT, IL20RA, NCK2, ANGPTL4, AMIGO2, FRZB, LACTB2, TNFRSF6B, ATG4A, EDA2R, IGFBP7, PLXDC1, STIP1, TAFA5, EFEMP1, VSIR, SIGLEC1, LRP11, PAMR1, LIF, COL9A1, MAPK9, KLRD1, ICAM4, PDCD1, NOTCH3, DRAXIN, FOLR3, ADAMTS13, PILRA, LTA4H, ALDH3A1, CA5A, CTSV, APBB1IP, CCL27, BTN2A1, DLK1, BTC, SOST, PRSS8, ADAM8, CST7, CAMKK1, IL1RN, CST3, GPA33, TBCC, SERPINB6, RNF41, CPB1, MIF, VIM, LIFR, RET, GALNT10, IL10, SEMA3F, HSP90B1, CDC37, TNFRSF9, DKK3, CXCL14, GFRA1, MRPL46, SPINK6, CCN4, OSM, CCL24, GHRL, CRIP2, KIRREL2, HLA-E, LEFTY2, SDC1, MATN3, ICAM5, TBC1D23, MGLL, CNST, TFPI, KAZALD1, ALCAM, YTHDF3, CCL20, PPM1A, BAX, MANSC1, COMP, IPCEF1, BACH1, EPHB4, DNPH1, HPGDS, AOC3, MCAM, XG, ERP44, HBEGF, TNXB, CELA3A, CNTN5, PRDX3, CRTAM, CDH17, METAP2, PLXNB3, PKLR, IL4, FSTL3, SLITRK6, CDH5, APEX1, ADCYAP1R1, DKK1, CEP85, NOTCH1, ICA1, HBQ1, PON2, BAMBI, MATN2, GYS1, CCL16, TGFA, RAD23B, CLUL1, CCN2, MAEA, FGF23, CRX, PADI4, CCL17, ITGAV, TREML2, SUGT1, CD74, IL1R2, B4GAT1, VSTM1, CHRDL2, SLC27A4, NCF2, IL16, DCTN6, BCAM, TNFRSF1A, APOM, CDH3, ART3, FAM3B, ENTPD6, SOD1, LILRA2, PFKFB2, SMARCA2, MLN, ADGRB3, SSC5D, CLSTN2, SERPINA11, TNFRSF14, AHCY, NPPB, GUSB, SRP14, DCTN1, PRELP, AREG, DIABLO, CXCL1, RILP, CPA1, CEACAM21, CLEC4A, CDHR2, BGN, LCN2, TLR3, CLEC1A, FGR, MED18, LSP1, PTGDS, TGFBR3, CEACAM3, CDH15, STK24, SPRY2, SELE, IFNGR1, CLPP, ROR1, WIF1, FLT3, CA9, LAT, LY96, COLEC12, B4GALT1, CD93, PMVK, SPARC, STXBP3, TIMP4, ENPP5, SIRT5, IL6ST, CEP43, CTF1, ITGB6, COX5B, BMP6, LGMN, RRM2, GBP4, CHMP1A, HEBP1, GP1BA, NID1, RGMA, METAP1, CRELD2, MEPE, SKAP1, NECTIN2, RRM2B, KITLG, MTPN, SIGLEC15, SMAD5, PODXL, SCG2, STC2, CRACR2A, IL32, ENTPD5, SCARB2, DKK4, ACP6, FCAR, FXYD5, BPIFB1, LTO1, PVALB, FCGR3B, DGKZ, UMOD, CD2AP, SLC16A1, ITGA5, MAPT, STAT5B, NPPC, NUDT5, PDGFB, SMPD1, HNMT, IL13, MARCO, DUSP3, IGFBPL1, MDGA1, SIGLEC7, XRCC4, EPHA1, CHEK2, CPE, AARSD1, VSTM2L, MANF, NOS3, FLRT2, FUT8, RAB37, EIF5A, CHI3L1, NPY, ADAMTS8, S100A4, PSRC1, DTX3, YES1, PDCD1LG2, CPPED1, IGSF3, ITGB2, STX8, PILRB, REG4, PEBP1, CSF2RA, AGRP, BAIAP2, DCN, GAS6, CASP3, PSPN, PLA2G2A, QPCT, GPC1, SCARF1, IL18, STX16, ANXA10, VMO1, GFOD2, WARS1, CD200, ITGB1BP1, IGFBP6, CD8A, ESAM, SSB, FOXO1, ATP5IF1, MME, AFP, FST, CGA, STAMBP, GGA1, AGRN, PCDH1, SIGLEC5, WFDC12, ADAM23, NCLN, ITGA11, CLC, POLR2F, AKT3, CGREF1, STX6, NTF3, HMBS, FKBP1B, KYAT1, NRTN, ACE2, MUC16, CXCL17, BCR, IL22RA1, SLC39A14, CD163, ITGA6, RABGAP1L, INHBC, GFRA2, S100P, DPT, TBL1X, TNFSF13, IL10RA, AGER, MAGED1, IL12B, GRK5, FABP5, MPHOSPH8, EREG, CD109, CRTAC1, CLIP2, AMFR, CD58, CD27, LTBP3, TNFRSF21, IL18RAP, TNFRSF8, PNPT1, RANGAP1, AKR1B1, CEP20, CD40, LAT2, CD177, ATP6V1D, FCRL1, PPY, FASLG, ACY1, CDH2, CD70, ANPEP, ALPP, LAMP2, BIN2, SCARA5, ERBB3, ICAM3, F11R, LRIG1, DAG1, NUCB2, CEP164, PRTFDC1, LEP, HSPB6, VEGFC, GDF15, LY6D, RP2, DNMBP, GALNT2, CD84, CTSC, XPNPEP2, ERBB2, CNTN2, MSR1, CXCL12, CA14, COPE, EFNA1, TJAP1, MUC13, RGMB, NRP1, COMT, NOS1, TGFBI, FBP1, FCGR2A, IKBKG, FGFBP1, TNFRSF13B, SIGLEC9, SPON2, GOLM2, TIE1, SLAMF8, IL6R, DPP7, SLC39A5, CLEC7A, TNFAIP8, LGALS8, PPCDC, ADA, TYRO3, SERPINB9, MMP13, FXN, CCL22, BAG6, SCARB1, DKKL1, CD300C, MDK, AMY2B

Column: mmc3.xlsx-Blad1-Unnamed_2
Caption: Appendix 4
Genes (242): MGMT, CDHR2, DAB2, CRADD, MAP4K5, VPS37A, COMT, TBL1X, MAVS, BAG6, STK11, BACH1, DCTN1, PFKFB2, ITGA11, BAX, TIA1, ISM1, SF3B4, ITGB5, NSFL1C, CRELD2, HDGF, NPY, NT5C3A, ARHGAP1, SAMD9L, HSPB1, DBNL, ATP5IF1, CPPED1, CCS, TJAP1, SOD1, ANGPTL2, GALNT7, FHIT, DFFA, TACC3, DNAJA2, FIS1, PRDX1, MGLL, METAP1D, ANXA11, RNF41, MPI, PLXNA4, SRC, RRM2B, INPP1, USP8, PDCD5, FKBP5, ADAMTS15, EIF4B, NUDC, TGM2, RILP, DIABLO, CA2, HLA-E, VTA1, PTPN6, PSME2, LILRB4, COX5B, FOXO1, DBI, UBAC1, CRKL, SH2B3, DARS1, ERP44, TPMT, FGF23, IPCEF1, PRKAR1A, LAT2, CHMP1A, IRAK4, DOK2, IKBKG, PVALB, TFRC, BAG3, TCL1A, SORD, ABHD14B, AARSD1, KYAT1, ENO1, SHMT1, PMVK, SERPINB9, BCR, AK1, HPCAL1, MVK, CHRDL1, FLT1, LAT, CASP3, PRDX6, HTRA2, CASP8, DCTN2, TBCC, ADAMTS8, AXIN1, ITGAM, NUB1, MIF, SNX9, PPP1R2, WNT9A, CLIP2, SNAP29, FADD, CD2AP, FABP5, AKT1S1, ANXA4, PLA2G4A, SULT1A1, MEP1B, TBCB, ITGAV, DPY30, GLOD4, ITM2A, CNPY4, CDC37, TXNDC5, GFER, EIF4G1, ITGB1, EBAG9, CDKN2D, QDPR, BANK1, FYB1, SMAD1, ZBTB16, NUDT5, KLK10, YES1, CA13, APRT, GRAP2, PARK7, RHOC, PPP1R12A, CDKN1A, LAP3, COL4A1, TRIM21, RWDD1, PSPN, HEXIM1, PPME1, SNAP23, PLIN3, AKR1B1, TRIAP1, STAMBP, METAP2, CIAPIN1, F2R, SUGT1, CXCL3, FKBP4, PPCDC, S100A4, HCLS1, AIF1, STAT5B, PSMG3, TRAF2, TARBP2, SUSD1, PLPBP, NFATC1, AGRP, GRPEL1, PRDX5, IDUA, GMPR, MSRA, CC2D1A, INPPL1, NCK2, WWP2, DPEP2, HSPA1A, DCXR, IRAK1, SIRT2, AIFM1, SERPINB6, TYMP, CALCOCO1, LACTB2, CXCL17, SPRY2, GYS1, ARHGEF12, ADM, CLPP, AHCY, ADAM23, PAPPA, LGALS8, ATOX1, ITGA5, MANF, PDLIM7, LTBP3, ANXA3, TMSB10, DNAJB1, EIF4EBP1, ITGB7, P4HB, KIFBP, BGN, TXLNA, SERPINB1, DNPH1, FXN, ENO2, PPP1R9B, DECR1, ERBIN, MITD1, PEBP1, PSME1, LYN, MAP2K6, FGF21, TXNRD1, SELPLG

Column: mmc3.xlsx-Blad1-Unnamed_5
Caption: Appendix 4
Genes (187): ADGRG1, DSG4, BMP6, RRM2, GLO1, TIMP3, GPC5, MMP8, CCL24, EREG, RELT, CLEC4D, CEACAM8, THPO, CCL17, DKK4, IL7, MMP7, TNFSF12, CES2, AMIGO2, VEGFC, CSF2RA, TGFB1, CRTAC1, RSPO1, CCN2, TNFSF14, RNASE3, SERPINE1, NFASC, MMP10, GALNT2, SPON1, CCN4, ARSA, NID1, RNASET2, CPXM1, CCL3, GAS6, ANGPT1, ST6GAL1, CD38, MMP12, DKK1, MMP1, CD84, ST3GAL1, ADAMTS13, CLMP, TREML2, WFIKKN1, CCL28, VEGFA, GFRA1, VEGFD, NPPC, AMBP, EFNA4, CD207, MMP13, CRIP2, CCL25, HSPB6, GFRA2, MMP3, CCL14, PDGFA, PDGFB, SEMA4D, MSTN, CD70, APP, CDH3, ESAM, CXCL13, BCAN, SLAMF7, FURIN, CCL21, WIF1, CCL4, ANGPTL7, IL12B, FLRT2, MDGA1, SORT1, S100A12, CD177, ARSB, CCL13, FCRL6, CCL23, CLEC6A, GALNT10, NID2, XCL1, MMP9, HBEGF, VWA1, DCN, TNFRSF6B, PGLYRP1, SPINT2, CNDP1, CCN1, SIGLEC9, ICOSLG, LRP1, IGF1R, CLEC11A, LEFTY2, BSG, FUT8, TNFRSF11A, PCDH1, LGMN, ACP5, TPP1, SPON2, SIAE, FABP6, CXCL12, HGF, CST7, PAM, ADAM8, SDC4, CA14, CCL8, FLT3, CCDC80, UXS1, MATN3, TNFSF10, CANT1, SPARC, OSCAR, S100P, TNF, PRSS27, MLN, CD63, OSM, CA12, CDH6, DSG2, CDHR1, PLAT, SEMA7A, PLAUR, TGFA, CCL11, FST, SMOC1, CDH1, AZU1, PDGFC, ICAM4, CCL22, PDCD6, PHOSPHO1, GCNT1, LAG3, CCL2, TIMP1, SPP1, TNFRSF12A, TNFRSF19, PLIN1, NCS1, TFPI2, RET, OLR1, TNFSF13, GLB1, MPO, VNN2, CCL7, CRH, CXCL8, CX3CL1, PRTN3, RSPO3, CXCL10, EGFL7

Column: mmc3.xlsx-Blad1-Unnamed_8
Caption: Appendix 4
Genes (155): MAPK9, CLUL1, SIT1, RP2, MED18, PRKAB1, STX6, SCAMP3, SUMF2, SH2D1A, ATG4A, LYPD8, YTHDF3, CDHR5, SCLY, B4GALT1, EZR, DDAH1, ATXN10, GNE, CXCL14, S100A11, RAD23B, ACAA1, LXN, IRAG2, CLPS, SMARCA2, IL17D, TDRKH, BMP4, CLEC10A, PLXNB3, TNC, SEPTIN9, HARS1, MYO9B, CDNF, LRP11, CD46, GSTA1, PARP1, PPIB, GOPC, NTF3, LHPP, RBKS, KLK11, RGMB, CD69, ALDH1A1, PM20D1, NDRG1, BAIAP2, ABL1, IGSF8, ARHGAP25, SCRN1, SSC5D, PCDH17, WARS1, CRNN, TRIM5, LPL, ESM1, LBR, ILKAP, PPY, IMPA1, CHGB, LEPR, IL1B, PRTFDC1, ICA1, MZT1, HMOX1, VPS53, PAG1, IL18, TBC1D23, ADA, SOD2, NTF4, IQGAP2, CCN5, MARCO, ITGA6, TANK, LGALS1, TST, DAPP1, GH1, PSMD9, MDK, FCGR2B, C1QTNF1, RABGAP1L, FUS, CHAC2, PBLD, CEP43, IGFBPL1, SCG2, PSRC1, APLP1, DPT, PAMR1, STIP1, CAMKK1, NDUFS6, FLI1, PPP3R1, HGS, ITGB1BP1, PRKRA, MPIG6B, GUCA2A, CD40, NFKBIE, KYNU, MCFD2, RAB37, CD300LF, VAMP5, BID, PLXDC1, EFEMP1, FBP1, CD8A, ACP6, WASF1, PIK3AP1, RIGI, ANGPTL4, GLRX, ITGB1BP2, HBQ1, CCL20, ITGB2, FGF2, F11R, CNST, CD244, TNFRSF13C, CD274, MATN2, DRG2, SKAP1, PTPN1, MPHOSPH8, F9, BTC, LGALS4, BRK1, CCL5

Column: mmc3.xlsx-Blad1-Unnamed_11
Caption: Appendix 4
Genes (213): C19orf12, KEL, PDGFRA, CD4, FRZB, KRT5, EPHA2, EDIL3, LY9, ARG1, CNTNAP2, IL36R, CBLN4, SMAD5, ADAM15, CRIPTO, SEZ6L2, PCSK9, OPTC, CRTAM, NOTCH3, SNCG, AGR2, LAMP3, AFP, MILR1, DPP10, VWF, GPC1, ADAM22, CTSO, PLA2G1B, CD59, CD164, DSG3, GRN, TNFRSF9, ALPP, BTN3A2, MEGF9, CELA3A, SULT2A1, MASP1, NOTCH1, CTSB, PLA2G10, CD22, IGF2R, CD302, PRELP, LTA, CHRDL2, PTS, CLEC4G, BOC, CTSL, ASGR1, TNF, SIGLEC6, TNFRSF1B, CPM, COMP, CD40LG, RAB6A, ENTPD6, TNFRSF14, LPCAT2, AGR3, CTSS, GFRA3, NCF2, CNTN2, DKKL1, COL1A1, CTSV, BTN2A1, RARRES2, MSLN, CEBPB, CD79B, GNLY, CTSH, ACE2, KRT19, NME3, VCAN, LPO, CLSTN1, CDCP1, NUCB2, NT5E, LCN2, CSF1, TLR3, ANG, VWC2, SUSD2, DPP6, CREG1, THY1, AMN, TNFRSF1A, LAMP2, FABP9, DSC2, CCL19, CCL16, FAM3C, CRISP2, EGF, BCL2L11, FGF19, CTSF, SCGN, PDCD1LG2, SOST, PTPRF, SLITRK6, ULBP2, CCL18, CXCL11, SLAMF1, CXCL6, PXN, LIFR, DPP7, PTH1R, GP2, CDH5, LRRN1, EPHB6, MNDA, LTBP2, KLK14, IL10RA, CXCL16, SSC4D, ADH4, LSP1, RETN, MEGF10, CALB1, SLC39A14, CXCL1, CES3, HS6ST1, CA4, GCG, FCRLB, TNFRSF10C, DCTPP1, NPTX1, DRAXIN, SEMA4C, ENPP5, IL17RB, GUSB, ADGRB3, SFRP1, NCR1, ACVRL1, PTX3, IL5, IL19, PTPRM, PLXNB2, SCARB2, MFGE8, IL18R1, SELE, TNFSF13B, TFPI, TMPRSS15, CEACAM21, CCL15, LAIR2, KIRREL2, FCAR, CXCL9, CPVL, CA6, MFAP5, CPA1, ITGB6, CLEC4C, NCAM2, CDH17, PILRA, RTN4R, CA9, CHI3L1, CD300E, ISLR2, C2, CCL27, COL18A1, IL16, SLC39A5, PRTG, CCL26, C2CD2L, ICAM2, CD160, MYOC, CDH15, LDLR, PSG1, SCARF1, CTSD, CCN3, LRIG1, KLRB1, CLSTN2

Column: mmc3.xlsx-Blad1-Unnamed_14
Caption: Appendix 4
Genes (586): CD6, DPP4, ASAH2, CRX, EPHB4, WFDC12, UMOD, SDC1, CD48, DUOX2, IL4, OMD, TSHB, PGF, CEACAM1, FOLR3, PROC, SFTPD, CD200, CSF3, BCAM, PRL, LYAR, HMOX2, TCL1B, CTRB1, IFNGR2, PRKCQ, RUVBL1, ANPEP, GH2, HSP90B1, STC1, GDF15, IGFBP4, TGFBR3, CSTB, CNTN5, CKAP4, IL20RA, KIR3DL1, FCRL2, SCGB3A2, LGALS3, STK24, EFNA1, TBC1D17, ROBO1, REG4, DDR1, FMNL1, L1CAM, FCN2, DCBLD2, NEFL, COL6A3, ANXA5, FGFBP1, CFC1, NELL1, CLC, MERTK, IL15RA, MAGED1, CD200R1, FOLR1, GDF2, FKBP7, VSTM1, ERBB3, SIGLEC7, EDA2R, CD163, NOMO1, IL13, ITIH3, OGN, IL20, SKAP2, CASP2, AGER, ICAM5, TSPAN1, EPHX2, CD5, SPOCK1, PIGR, CD276, CPE, TNFRSF8, ACTA2, NTRK3, GPR37, STX4, NCAM1, SLAMF6, IFNLR1, LYPD3, CPA2, FABP1, SMOC2, CLEC1A, CD1C, GSTA3, KIT, AXL, LHB, IL6, PRSS2, SORCS2, CNTN1, NECTIN4, FCER2, SELP, PNLIPRP2, ADCYAP1R1, TNFRSF13B, SEMA3F, CBLIF, TMPRSS5, NFATC3, IL7R, CA3, PTK7, THOP1, AMY2A, FGR, SMPD1, CTRC, EPHA1, IL11, CES1, PTN, EPO, LILRB5, TEK, TNFRSF10B, FCRL5, BIN2, CRLF1, HNMT, PDCD1, STX8, CD99L2, FABP2, SCG3, PTGDS, HLA-DRA, GPNMB, SMPDL3A, ENG, BLMH, NCAN, TSLP, HPGDS, ANXA10, IL18RAP, ACAN, ATP6V1F, GHRL, KLRD1, SERPINA11, TIE1, CD83, IFNG, HSPG2, CD93, AREG, ATF2, LTO1, LGALS9, MAD1L1, AMY2B, ACTN4, IGFBP3, MZB1, PLA2G15, NPTN, LRRC25, ROBO2, IL1RAP, SIRPA, ICAM1, NAMPT, CD300C, GSTP1, OSMR, OBP2B, ROR1, ENAH, GZMH, COLEC12, FAM3B, SPARCL1, TBC1D5, CA1, HMBS, SERPINA9, CD300LG, GFOD2, TPPP3, CEP20, PADI4, PON3, MB, REG3A, CNPY2, MUC16, ART3, CXCL5, IL33R, MOG, COL9A1, DNMBP, GGA1, CD58, GOLM2, CD99, PECAM1, HYOU1, GP1BA, SIGLEC15, TNR, IL2RA, GGT5, ZBTB17, SETMAR, ADAMTS16, ENTPD5, ERBB2, HAVCR1, FETUB, SIRPB1, PQBP1, FABP4, LYPD1, ENPP2, VASN, IL22RA1, IL4R, B4GAT1, ALCAM, VSIR, CR2, SIRT5, FCGR2A, CEACAM5, IVD, CLEC5A, IL10RB, PLAU, ADGRE2, NMNAT1, FGFR2, CST5, ANGPT2, IL6R, PROK1, CD14, VAT1, FAP, PDGFRB, RTBDN, GZMB, TNFRSF4, DKK3, AOC3, CEACAM3, IL10, ELOA, PTPRS, CXADR, JAM2, TNFRSF21, RARRES1, NBL1, ING1, IGSF3, SERPINB8, GFAP, TYRO3, FOXO3, CD55, LILRB2, WFDC2, SRP14, CST3, CALB2, CRIM1, CD33, MUC13, IL6ST, REG1B, ANKRD54, RBP2, AGRN, FCRL3, CNTN3, LBP, IFNGR1, LILRA5, KLK1, BLVRB, GP6, ODAM, PDP1, XPNPEP2, LEP, LAMA4, LY6D, PRCP, EIF5A, GGT1, NPTXR, CLEC4A, F7, IL34, AKR1C4, APOM, IL5RA, THBD, KLB, NRCAM, CAPG, LY96, IL17RA, WFIKKN2, S100A16, SFTPA2, OXT, APEX1, TXNDC15, TIMP4, REG1A, SPINK1, NXPH1, APBB1IP, VTCN1, DLK1, TAFA5, GBP4, CGREF1, FKBP1B, KITLG, GPA33, DLL1, IKZF2, PCOLCE, STX16, BST1, MEPE, SSB, TIGAR, COPE, SPINK6, DAG1, MSMB, CDH2, DNER, KLK13, REN, MME, CRACR2A, CNTN4, DDC, TFF2, ANGPTL1, KAZALD1, RCOR1, SLC16A1, MAP3K5, CCT5, RGMA, FUCA1, LTA4H, NRP2, CTSC, RABEPK, RBP5, MFAP3, IDS, GAL, TGFBR2, CA11, RASSF2, CHL1, HS3ST3B1, FLT3LG, ADGRG2, VSTM2L, PODXL2, FSTL3, MET, KLK12, HSD11B1, NPDC1, SPINK5, TFF1, RAB6B, XG, TACSTD2, AMBN, SLIT2, GZMA, FGF5, IL1R1, IL3RA, APOH, PVR, IGFBP1, SPINT1, DNAJB8, C4BPB, PNPT1, CLEC14A, PFDN2, BST2, PSIP1, CDSN, F3, LSM1, STC2, AGXT, TIMD4, KRT18, AMFR, CASP1, HAVCR2, BPIFB1, CALCA, IL18BP, C1QA, TFF3, CA5A, LAYN, KLK4, ERBB4, ACY1, CLEC7A, GSAP, SCARF2, TNFSF11, SERPINB5, TINAGL1, SLAMF8, IL1RN, SCGB1A1, AHSP, SFTPA1, IGFBP7, FASLG, FAS, CORO1A, DCTN6, MCAM, PADI2, EPCAM, HAO1, EPS8L2, KLK6, QPCT, NPM1, NELL2, ICAM3, MAEA, GALNT3, TGFBI, FLT4, CASP10, GHRHR, FEN1, SIGLEC1, SIGLEC10, CPB1, ARNT, LILRA2, KIR2DL3, PLA2G2A, PLA2G7, PEAR1, GPKOW, NTRK2, LRPAP1, SERPINA12, HYAL1, TNFRSF10A, PAEP, TREM2, LAIR1, NBN, PLTP, CD34, MIA, NECTIN2, ENTPD2, IGFBP2, SCARA5, OMG, GGH, PI3, VCAM1, LILRB1, EDAR, SCARB1, SCP2, CDON, CD209, PODXL, SPINK4, NINJ1, SIGLEC5, NOS1, MESD, VMO1, TPT1, FCRL1, INHBC, CD28, CD27, IL17A, IL32, CD74, NRP1, PRSS8, MANSC1, MSR1, DUSP3, CLEC1B, CD109, SLITRK2, IGFBP6, DTX3, VSIG4, IL13RA1, NAAA, TNXB, IL2RB, IL17F, CTSZ, PKLR, FOLR2, PIK3IP1, JUN, LTBR, EGLN1, CARHSP1, PILRB, IL12RB1, JCHAIN, TCN2, HNRNPK, TNNI3, IFNL1, THBS2, ALDH3A1, CDC27, POLR2F, GKN1, EGFR, OGFR, LY75, IL1R2, TNFRSF11B, TPSAB1, IL17C, ADA2, ECE1, CRHBP, KDR, ANGPTL3, KLK8, ENPP7, NCLN, NOS3, THBS4, HEBP1, GDNF, NADK, DPEP1, IL15, CGA, CST6, SEZ6L, CHIT1, PTPRN2, FCGR3B
